Paper: PMC10940604
Gene lists read by software from the paper's tables and supplementary files (Rummagene). Names were converted to human gene symbols, whatever the organism studied; row order is not kept.

Column: 41598_2024_Article_56590.nxml-Table_2-Generator
Genes (5): PRB3, CLIC1, GPANK1, C6orf47, BAG6

Column: 41598_2024_Article_56590.nxml-Table_5-Generator
Genes (6): C6orf47, GPANK1, BAG6, MSH5, PRB3, CLIC1
